Gene lists read by software from the paper's tables and supplementary files (Rummagene). Names were converted to human gene symbols, whatever the organism studied; row order is not kept.

Genes (2350): A2M AAAS AAMP AAR2 AARS2 AASDHPPT AASS ABCA10 ABCA12 ABCA5 ABCB10 ABCB5 ABCC11 ABCC2 ABCC5 ABCD2 ABCD3 ABCE1 ABCF2 ABHD12 ABHD13 ABRAXAS2 ACAA1 ACAA2 ACACA ACAD8 ACAD9 ACADM ACADSB ACAT1 ACAT2 ACLY ACOT7 ACOT8 ACOT9 ACP1 ACSL1 ACSL3 ACSL4 ACSL6 ACSM2B ACSM4 ACSS1 ACTB ACTBL2 ACTC1 ACTL7B ACTL9 ACTN3 ACTR1A ACTR1B ACTR2 ACTR5 ADAM19 ADAM32 ADCY1 ADCY10 ADGRB2 ADGRE3 ADGRF4 ADH1A ADM ADRM1 ADSL ADSS1 AFAP1L1 AFF4 AFG3L2 AGAP1 AGK AGPAT5 AGPS AHCTF1 AHCYL1 AHNAK2 AHRR AHSA1 AIFM1 AIMP1 AIMP2 AIP AKAP10 AKAP4 ALDH16A1 ALDH18A1 ALDH1A2 ALDH1B1 ALDH1L2 ALDH2 ALDH3A2 ALDH6A1 ALDH7A1 ALDH9A1 ALG1 ALG6 ALKBH4 ALKBH5 ALMS1 AMDHD1 AMH AMIGO2 AMOTL1 AMT ANGPTL4 ANK2 ANKFN1 ANKH ANKRD17 ANKRD18A ANKRD30B ANO4 ANTXRL ANXA2 AOC2 AP2S1 AP3S1 AP4E1 APBB1 APC2 APEX2 APMAP APOH APOL2 APOM APOOL APRT ARAF ARAP2 ARAP3 ARC ARCN1 ARF3 ARF4 ARF5 ARF6 ARHGAP11A ARHGAP29 ARHGAP30 ARHGDIB ARHGEF12 ARHGEF2 ARID1A ARID3B ARL1 ARL13B ARL6 ARL8A ARL8B ARMC1 ARMCX1 ARMCX3 ARNT ARNT2 ARPC3 ARPC5 ARRDC4 ASAP1 ASGR2 ASIC3 ASNS ASS1 ASXL1 ATAD1 ATAD3A ATAD3B ATAD3C ATF7IP ATF7IP2 ATG101 ATG3 ATG4B ATL3 ATM ATOSA ATP10D ATP13A2 ATP1B3 ATP2A2 ATP2B1 ATP2B3 ATP5F1A ATP5F1B ATP5F1C ATP5MF ATP5MG ATP5MK ATP5PB ATP5PD ATP5PO ATP6V1A ATP6V1B2 ATP6V1H ATP8A1 ATP8B4 ATR ATRIP ATXN10 ATXN2L AUP1 AURKA AURKB AURKC AVL9 AXIN2 B4GALT3 BABAM1 BABAM2 BACH1 BAG2 BAG4 BAG5 BBS9 BCCIP BCKDHA BCKDK BFSP1 BICD1 BICDL2 BIK BIRC2 BIRC6 BLMH BLTP2 BLVRA BMAL2 BMF BMPR1A BOLA1 BOP1 BPIFA2 BRIP1 BSG BTAF1 BTBD8 BTN2A1 BTRC BUB3 C17orf75 C1QBP C3 C3orf62 C6orf120 C7 CACNA1G CACNA1S CACNA2D1 CACNA2D2 CACNG5 CACNG6 CACYBP CAD CADM1 CALML6 CALR3 CAMK2A CAMK2D CAMKV CAND1 CAND2 CANX CAPN1 CAPN14 CAPN15 CAPN5 CAPZA1 CAPZA2 CAPZB CASD1 CASP10 CAT CAV2 CBR3 CBR4 CBS CBX3 CCDC127 CCDC15 CCDC157 CCDC158 CCDC160 CCDC170 CCDC175 CCDC181 CCDC47 CCDC80 CCDC83 CCDC88C CCDC89 CCDC97 CCHCR1 CCL8 CCNA2 CCNB1 CCNB1IP1 CCND2 CCND3 CCNE1 CCNE2 CCR1 CCT2 CCT3 CCT4 CCT5 CCT6A CCT7 CCT8 CD2BP2 CD320 CD4 CD5L CDC123 CDC20 CDC37 CDC42 CDC42BPA CDC42BPB CDC42BPG CDC42EP1 CDC45 CDC6 CDCA2 CDH18 CDH23 CDH3 CDH5 CDIPT CDK1 CDK10 CDK2 CDK3 CDK4 CDK5 CDKN1A CDKN2A CDKN2AIP CEBPB CENPA CEP112 CEP135 CEP152 CEP76 CEPT1 CES1 CFAP298 CFAP65 CFL1 CGAS CGNL1 CHAF1B CHCHD3 CHD6 CHEK1 CHERP CHORDC1 CHRAC1 CHRDL1 CHST13 CHTF18 CHTF8 CHUK CIAO1 CIAO2B CILP CIP2A CISD1 CIT CKAP4 CKAP5 CKM CLCF1 CLDN25 CLDND1 CLEC1B CLNS1A CLOCK CLPP CLPTM1 CLPX CLSPN CLU CLUH CMAS CMYA5 CNDP2 CNGA4 CNIH4 CNOT8 CNP CNPPD1 CNTN2 COG1 COL11A1 COL16A1 COL2A1 COL3A1 COL6A1 COL6A3 COL6A5 COMMD2 COMMD4 COMT COPA COPB1 COPB2 COPE COPG1 COPS2 COPS3 COPS4 COPS5 COPS8 COPZ1 COQ5 COQ8A CORO2B COX11 COX20 COX4I1 COX5A COXFA4 CPAMD8 CPNE1 CPNE3 CPOX CPSF1 CPSF3 CPSF4L CPT1A CPVL CR1 CRACD CRNKL1 CRNN CROT CRYZL1 CSDE1 CSE1L CSF3R CSK CSNK2B CSRP1 CSRP2 CTBP1 CTBP2 CTDP1 CTNNAL1 CTNND1 CTPS1 CTPS2 CTSB CTSD CTU1 CUBN CUL1 CUL4B CUL9 CUX2 CYB5R4 CYBC1 CYC1 CYFIP1 CYP11B1 CYP20A1 CYP21A2 CYP4F12 CYRIB DARS1 DBN1 DBR1 DCAF7 DCAKD DCD DCDC2C DCLK2 DCP1A DCP2 DCT DCTD DCTN1 DCTN2 DCTN6 DCTPP1 DCXR DDB1 DDOST DDR2 DDX1 DDX17 DDX18 DDX19A DDX19B DDX20 DDX23 DDX31 DDX39A DDX39B DDX5 DDX6 DDX60L DECR2 DENND3 DENND4A DENND4C DENND6A DERL2 DFFA DHCR24 DHCR7 DHDH DHH DHRS4 DHRS7B DHX15 DHX9 DICER1 DIP2B DIRAS2 DIS3 DISP1 DLD DLG2 DLGAP2 DLST DMAC2 DMBX1 DMD DNA2 DNAH1 DNAH10 DNAH17 DNAH2 DNAH8 DNAH9 DNAI3 DNAJA1 DNAJA2 DNAJA3 DNAJA4 DNAJB1 DNAJB13 DNAJC11 DNAJC13 DNAJC7 DNM1 DNM2 DNMT1 DNPH1 DOCK3 DOCK7 DOCK8 DPF1 DPH1 DPM1 DPYSL2 DPYSL4 DPYSL5 DRG1 DSC2 DSCC1 DSG1 DSG3 DSP DST DSTN DTL DUSP19 DUSP9 DUT DVL3 DYNC1H1 DYNC1LI1 DYNC1LI2 DYNLRB2 DYNLT1 EARS2 EBP ECHDC1 ECHDC2 ECI2 EDC3 EDC4 EDRF1 EEF1A1 EEF1A2 EEF1D EEF1G EEF2 EEF2K EEFSEC EFCAB12 EFHD2 EFTUD2 EGLN1 EHD1 EHD4 EHMT1 EIF1 EIF2AK1 EIF2B3 EIF2D EIF2S1 EIF2S3 EIF3E EIF3F EIF3G EIF3H EIF4A1 EIF4A3 EIF4E EIF4EBP3 EIF4G2 EIF5A EIF5A2 EIF6 ELAC2 ELAPOR2 ELL2 ELOB EMC10 EMC2 EMC4 EMC7 EMC8 EMD EML5 EML6 EMSY ENAH ENO1 ENO3 ENO4 EPB41L2 EPG5 EPHA4 EPHB4 EPM2AIP1 EPPK1 EPRS1 EPS8L3 EQTN ERAL1 ERC2 ERCC2 ERCC6L ERGIC1 ERLIN1 ERLIN2 ERN1 ERN2 ERP44 ESM1 ESYT1 ESYT2 ETFA ETFB ETFBKMT ETS1 EVA1B EVI5 EXD3 EXOSC7 EYS EZR F5 F7 FAF2 FAHD1 FAHD2A FAHD2B FAM193A FAM199X FAM47E-STBD1 FAM91A1 FANCD2 FANCE FANCI FAR1 FARSA FARSB FASN FASTKD2 FASTKD4 FASTKD5 FAT1 FBL FBLN2 FBLN7 FBXL12 FBXL20 FBXO40 FBXO42 FBXW11 FBXW5 FCAMR FDFT1 FDPS FDXR FECH FEN1 FGD5 FGF11 FGF8 FGR FHAD1 FHL5 FILIP1 FKBP5 FKBP8 FLAD1 FLNA FLOT1 FMR1 FN3KRP FOXRED1 FPGS FPGT FRAS1 FRMD4B FRMD7 FRMPD2 FRMPD4 FSIP2 FTCD FTO FTSJ1 FUCA2 FXR1 FYCO1 FZD9 G2E3 G6PD GAA GABBR2 GABRA5 GALK1 GALNT1 GALNT14 GAPDH GAPVD1 GART GAS2L2 GATD3 GATM GCAT GCDH GCLM GCN1 GDAP1 GET1 GFM1 GFM2 GFPT1 GGNBP2 GID8 GINS1 GIPR GLA GLB1 GLCCI1 GLDN GLG1 GLO1 GLRX3 GLUD1 GMCL2 GMDS GMNN GMPPA GMPPB GMPS GNA13 GNAI1 GNAI2 GNAI3 GNAQ GNAS GNB1 GNB1L GNB2 GNE GNPAT GOLGA2 GOLGA3 GOLGA4 GOLGB1 GOLIM4 GOLPH3 GOLPH3L GOT2 GPAM GPAT4 GPD1 GPD1L GPD2 GPKOW GPN1 GPR107 GPR161 GPR179 GPR82 GPRIN1 GPS1 GPX4 GPX7 GPX8 GRAMD1A GRB2 GRHPR GRIA3 GRIK1 GRIN2A GRM4 GRM8 GRSF1 GRXCR2 GSDMD GSK3B GSPT1 GSTK1 GSTP1 GTF2B GTF2IRD2B GTF3C2 GTF3C5 GTPBP1 GTPBP2 GTSF1L H1-2 H1-4 H1-6 H2AZ1 H2BC12 HACD2 HACD3 HACL2 HADHA HADHB HAGH HAPLN2 HASPIN HAT1 HAX1 HDAC1 HDDC2 HDHD5 HDIP1 HEATR1 HEATR3 HEATR5A HEATR6 HECTD1 HELLS HELZ HIGD1A HINT1 HIP1R HIVEP1 HIVEP3 HK1 HK2 HLA-A HLA-C HLTF HM13 HMCES HMCN1 HMGCS1 HMOX2 HMX1 HNRNPA0 HNRNPA1 HNRNPF HNRNPH1 HNRNPH2 HNRNPK HNRNPLL HNRNPM HNRNPU HOOK1 HOOK3 HPF1 HPRT1 HRH1 HSD17B10 HSD17B11 HSD17B12 HSD17B4 HSD17B8 HSDL1 HSDL2 HSP90AA1 HSP90AB1 HSP90B1 HSPA12A HSPA1L HSPA4 HSPA5 HSPA8 HSPA9 HSPB1 HSPD1 HSPH1 HTRA4 HTT HUS1 HYAL4 HYOU1 IARS2 IDH1 IDH2 IDH3A IDH3B IDH3G IDI1 IFI16 IFI35 IFNA10 IFT140 IGBP1 IGDCC4 IGF2BP3 IGFBP5 IGFBPL1 IGFN1 IGIP IGSF21 IGSF3 IKBKB IKBKG IL17RC IL17RD IL1RAP ILF3 ILK ILKAP IMMT IMPA1 IMPACT IMPDH2 INMT INPP4A INPP5D INSC INTS11 INTS4 INTS5 INTS7 IPO4 IPO5 IPO9 IQCN IQGAP1 IQGAP3 IRAK1 IRF2BP1 IRF3 IRGM IRS4 ISOC2 ISYNA1 ITCH ITGAV ITGB2 ITPA ITPK1 ITPR1 JAG2 JMJD1C JMJD4 JUP KAT6B KCNMA1 KCNQ1 KCTD10 KDM3B KDM5A KDR KEAP1 KHDRBS1 KHSRP KIF11 KIF13B KIF14 KIF18A KIF1C KIF20A KIF23 KIF4A KIFC1 KLF13 KLF4 KLHDC9 KLHL10 KLHL14 KLHL29 KLHL31 KLHL36 KMT2C KNL1 KPLCE KPNA2 KPNA4 KPNB1 KRTAP10-7 KRTAP12-1 KRTAP19-2 KRTAP4-8 KRTAP5-1 KRTAP5-3 KRTAP5-6 KRTAP5-7 KRTAP5-8 KRTAP5-9 KRTAP9-7 KTI12 L2HGDH LAGE3 LAMA4 LAMB3 LAMP3 LANCL1 LANCL2 LAP3 LARP4 LARS1 LBR LCE1E LCE3A LCORL LDHA LDHB LHFPL4 LHX6 LIG1 LIMA1 LMNA LMNB1 LONP1 LONRF2 LPCAT1 LRFN1 LRP1 LRP1B LRP2BP LRPPRC LRRC1 LRRC14 LRRC39 LRRC41 LRRC47 LRRC59 LRRC69 LRRC8B LRRIQ1 LSM12 LTBP1 LTBP2 LTBP3 LTN1 LUZP2 LY75 LYPD3 LYPLA2 LYPLAL1 LYSMD4 LZTFL1 MAD2L1 MADD MAEA MAGED1 MAGED2 MAMLD1 MAP2 MAP2K1 MAP2K2 MAP2K3 MAP2K6 MAP2K7 MAP3K13 MAP3K3 MAP3K7CL MAP4K1 MAP7D1 MAPK1 MAPK14 MAPK15 MAPK3 MAPK7 MAPRE2 MARCKSL1 MASP1 MAT2A MAT2B MAVS MBP MCCC2 MCL1 MCM3 MCM4 MCM5 MCM6 MCM7 MCMBP MCMDC2 MCTS1 MCU MCUB MCUR1 MDH1B MEAK7 MED1 MED14 MED17 MED20 MED26 MEGF10 MEI1 MEN1 METTL13 METTL15 METTL17 MFN1 MFN2 MGA MGAM MGAT2 MGST3 MIA3 MID2 MIDEAS MIMS1 MIOS MKI67 MKRN1 MLEC MLF2 MLH3 MLKL MME MMP27 MMUT MOCS1 MOV10 MPDU1 MPDZ MPP1 MPRIP MPST MRAP MRGPRE MRGPRX1 MRI1 MRO MRPL16 MRPL39 MRPL44 MRPL53 MRPS14 MRS2 MSH2 MSH3 MSH6 MSTO1 MT-CO2 MT-ND5 MT1M MTCH1 MTCH2 MTFP1 MTFR1L MTHFD1 MTHFD1L MTHFD2 MTMR14 MTPAP MTR MTUS2 MTX1 MUC16 MUC3A MUC5B MUC6 MVK MYC MYCBP2 MYF6 MYH8 MYL6 MYLK MYNN MYO10 MYO18B MYO3A MYO5C MYO7A MYT1L N4BP2 NAA10 NAA15 NAA38 NACA NACC1 NAMPT NAP1L1 NAP1L4 NAPA NARS1 NAT1 NAV1 NAXE NBAS NBEA NBN NBR1 NCAN NCAPH NCKAP1 NCKAP5 NCLN NCOA1 NCOA4 NCSTN NDST4 NDUFA10 NDUFA11 NDUFA13 NDUFA5 NDUFA6 NDUFA8 NDUFA9 NDUFAF2 NDUFAF3 NDUFAF4 NDUFAF6 NDUFB10 NDUFB4 NDUFB9 NDUFS2 NDUFS3 NDUFS4 NDUFS7 NDUFS8 NDUFV1 NEFH NEK6 NEK7 NELFE NELL1 NEU1 NEU2 NFS1 NHLRC2 NIBAN3 NIN NIPSNAP1 NIPSNAP2 NKIRAS2 NLRP14 NLRP4 NLRP5 NLRP7 NLRP9 NMD3 NME1 NME3 NME7 NMRAL1 NOA1 NOBOX NOC2L NONO NOSIP NOTCH2 NPEPPS NPIPB15 NPIPB3 NPM1 NPM3 NPNT NPTN NRARP NRAS NRDC NRXN1 NSD2 NSDHL NSF NSMCE2 NSUN2 NSUN6 NT5DC2 NTMT1 NTNG1 NTPCR NUB1 NUBP2 NUBPL NUDC NUDT1 NUDT10 NUDT11 NUDT21 NUDT6 NUP107 NUP153 NUP155 NUP160 NUP205 NUP37 NUP93 NUP98 NXN OAT OCEL1 OCLN OCRL ODAD1 ODAD2 OLFML3 OLR1 OPA1 OR10H3 OR13C2 OR2A14 OR2A4 OR2AG1 OR4K1 OR51B6 OR51F1 OR51L1 OR5A2 OR5B2 OR5C1 OR8G1 ORC4 OSBPL3 OSGEP OSGEPL1 OTOL1 OTUB1 OXA1L OXSR1 P2RY11 PABIR3 PACS1 PAFAH1B1 PAICS PANK4 PAPPA2 PAQR6 PAQR8 PARG PARK7 PARL PARP10 PATL2 PAXBP1 PAXIP1 PBDC1 PC PCBP1 PCBP2 PCBP3 PCBP4 PCCB PCDH15 PCDH17 PCDHA13 PCDHA5 PCDHGA5 PCID2 PCLAF PCMT1 PCNA PCNT PCNX3 PCSK1 PCSK5 PDCD2 PDCD2L PDCD6 PDCD6IP PDE10A PDE2A PDE3B PDE4DIP PDE5A PDE9A PDHA1 PDHB PDHX PDIA2 PDIA3 PDIA6 PDK1 PDK3 PDLIM7 PDP1 PDS5B PDSS1 PDXP PEAK1 PELO PEX11B PEX6 PEX7 PFAS PFDN2 PFKL PFKM PFKP PFN1 PFN2 PGAM5 PGAP1 PGM2 PGM3 PGP PGR PGRMC1 PGRMC2 PHB1 PHB2 PHF1 PHF19 PHF7 PHGDH PHKG2 PHOSPHO1 PIGK PIGL PIGS PIH1D2 PIK3C3 PIK3CD PIP4P1 PISD PKD1L3 PKD2 PKHD1L1 PKM PKNOX1 PLA2G6 PLAUR PLCB2 PLCE1 PLCG1 PLCH2 PLCXD2 PLD2 PLD3 PLEC PLEKHA6 PLEKHG4 PLEKHH1 PLEKHN1 PLK1 PLOD1 PLOD2 PLPP6 PLS1 PLS3 PLXDC2 PM20D2 PMM2 PMPCB PMS1 PMS2 PNKD PNMA8A PNMT PNN PNPLA7 POLD1 POLD2 POLD3 POLDIP2 POLE POLE2 POLE3 POLR1A POLR1B POLR1C POLR2B POLR2C POLR2H PON2 POTEE POTEJ POU3F4 PPA1 PPA2 PPARD PPAT PPIA PPID PPM1A PPM1F PPM1G PPM1L PPOX PPP1CC PPP1R12C PPP1R13L PPP1R15B PPP1R35 PPP1R3C PPP1R8 PPP2CB PPP2R1A PPP2R2A PPP2R5C PPP3CA PPP4C PPP4R3A PPP6C PPT1 PRC1 PRDX1 PRDX2 PRDX3 PRDX5 PRDX6 PREB PRF1 PRKAA1 PRKAB1 PRKACB PRKAG1 PRKCD PRKCI PRKDC PRMT5 PROKR2 PROM1 PROM2 PRORP PROX1 PRPF19 PRPF4 PRPF6 PRPF8 PRPS1 PRPS2 PRPSAP1 PRPSAP2 PRR11 PRR12 PRRX2 PRSS16 PRSS53 PRTG PSMA2 PSMA3 PSMA4 PSMA5 PSMA7 PSMB2 PSMB6 PSMB8 PSMC1 PSMC2 PSMC3 PSMC4 PSMC5 PSMC6 PSMD10 PSMD11 PSMD12 PSMD2 PSMD3 PSMD4 PSMD6 PSMD8 PSMD9 PSME3 PSPH PTGR3 PTOV1 PTPMT1 PTPN1 PTPN23 PTPRD PTPRZ1 PTRH2 PUM1 PUS7L PYCR1 PYCR2 PYCR3 PYDC1 QKI QNG1 QPCTL QRICH2 QTRT2 RAB10 RAB11FIP3 RAB11FIP5 RAB13 RAB14 RAB18 RAB1A RAB1B RAB21 RAB24 RAB32 RAB34 RAB35 RAB3B RAB3D RAB4A RAB5A RAB5B RAB5C RAB6A RAB6C RAB8A RAB9A RABL3 RAC1 RAC2 RAC3 RACK1 RAD23A RAD50 RAD51 RAD51C RAD9A RAE1 RAF1 RAG1 RALA RAN RANBP1 RANBP17 RANBP2 RANGAP1 RAP1B RAP1GAP RAP2A RAPGEF3 RARS1 RARS2 RASGRP2 RASIP1 RASSF7 RB1CC1 RBBP4 RBBP7 RBKS RBL1 RBM12B RBM15 RBM17 RBM19 RBM4 RBM43 RBM4B RBX1 RCCD1 RCN2 RCOR2 RDH13 RDH14 RDH16 REEP4 REG3G RELCH REPS1 RFC1 RFC2 RFC3 RFC4 RFC5 RFFL RFPL2 RFPL4B RFT1 RGP1 RGS12 RGS22 RGSL1 RHBDD2 RHEB RHOA RHOC RHOG RHOT1 RHOT2 RHOV RIBC2 RIMBP3 RIMOC1 RIN1 RIOK1 RMDN1 RMI2 RNASEH2A RNASEH2B RNASEH2C RNF112 RNF123 RNF126 RNF150 RNF17 RNF213 RNF32 RNF5 RNGTT RNH1 RNPEP RO60 ROR1 RPA1 RPL10 RPL10A RPL11 RPL12 RPL13 RPL18 RPL22 RPL23 RPL27 RPL27A RPL29 RPL3 RPL31 RPL34 RPL38 RPL5 RPL6 RPL7 RPL8 RPLP0 RPLP1 RPN1 RPN2 RPP30 RPP38 RPS10 RPS11 RPS12 RPS13 RPS14 RPS15A RPS16 RPS18 RPS2 RPS20 RPS23 RPS24 RPS25 RPS26 RPS27 RPS28 RPS3 RPS3A RPS4X RPS5 RPS6 RPS6KA1 RPS6KA4 RPS7 RPS8 RPS9 RPSA RRAGA RRAGB RRAS RRAS2 RRBP1 RRM1 RRM2 RRP15 RSAD1 RSF1 RSU1 RTCA RTCB RTKN RTL5 RTN3 RTRAF RTTN RUBCN RUBCNL RUFY1 RUVBL1 RUVBL2 RYR1 S100A9 SACK1G SACM1L SAE1 SALL4 SAMD9 SAMHD1 SAMM50 SANBR SARNP SARS2 SAT2 SBDS SBSN SCAMP3 SCCPDH SCGB1D4 SCO1 SCO2 SCUBE1 SCUBE3 SDF4 SDHA SDHAF3 SDHB SDSL SEC13 SEC22B SEC23A SEC23B SEC24A SEC61A1 SEC61B SEH1L SELENOP SEMA3E SEPHS1 SEPHS2 SERBP1 SERPINH1 SETD5 SFPQ SFXN1 SFXN2 SFXN4 SGMS1 SGPL1 SGSH SH2B2 SH2D3A SH2D3C SH2D4A SH3BP1 SH3RF1 SHCBP1L SHPK SHPRH SIK3 SIPA1L2 SIPA1L3 SIT1 SIVA1 SKI SKIC2 SKIC3 SKIC8 SKP1 SLAMF7 SLC12A5 SLC12A7 SLC15A5 SLC16A1 SLC1A5 SLC22A9 SLC25A1 SLC25A10 SLC25A11 SLC25A12 SLC25A13 SLC25A15 SLC25A18 SLC25A19 SLC25A20 SLC25A21 SLC25A22 SLC25A24 SLC25A25 SLC25A26 SLC25A27 SLC25A29 SLC25A3 SLC25A30 SLC25A32 SLC25A35 SLC25A36 SLC25A4 SLC25A40 SLC25A5 SLC25A6 SLC2A1 SLC2A14 SLC30A1 SLC35B2 SLC35E1 SLC35F6 SLC38A10 SLC38A8 SLC39A7 SLC39A9 SLC3A2 SLC44A3 SLC47A2 SLC4A10 SLC5A3 SLC67A1 SLC6A1 SLC7A5 SLC9A1 SLCO2B1 SLIRP SLIT1 SLIT3 SLITRK3 SLX4 SMAD1 SMAD5 SMARCA4 SMARCAD1 SMARCB1 SMARCD1 SMC1A SMC2 SMC3 SMC4 SMG7 SMG8 SMYD5 SNAI3 SNAP47 SND1 SNRNP200 SNRNP40 SNRNP70 SNRPB SNRPD3 SNRPE SNRPF SNX2 SNX27 SNX31 SNX6 SNX8 SORL1 SOS1 SOX5 SP1 SPART SPAST SPATA31A1 SPATC1 SPATS2L SPEG SPEN SPESP1 SPI1 SPMIP7 SPNS1 SPO11 SPRTN SPRY1 SPTBN1 SPTBN2 SPTBN4 SPTLC1 SPTLC2 SRD5A1 SRM SRPRA SRPRB SRR SRRM2 SRSF3 SRSF5 SS18L2 SSBP1 SSC5D SSR1 SSR3 SSR4 STAM2 STAT1 STAT2 STAT3 STAU1 STH STIM2 STK31 STK32C STK39 STOM STOML1 STOML2 STRAP STRN3 STT3A STUB1 STX17 STXBP2 SUCLA2 SUCLG1 SUCLG2 SUFU SUGP2 SULF1 SUPT6H SVEP1 SWAP70 SYCP1 SYCP2 SYK SYNE1 SYNE2 SYNGR3 SYT8 TAB3 TACC2 TACO1 TADA2A TAF1C TAF2 TAGLN2 TAL1 TAMM41 TANC1 TARDBP TARS2 TARS3 TAS2R16 TASOR TASOR2 TATDN3 TBC1D15 TBC1D22B TBC1D4 TBC1D8 TBC1D9B TBCB TBCK TBXA2R TC2N TCEAL4 TCIRG1 TCP1 TCP11L1 TDP2 TDRD6 TDRD7 TDRKH TEC TECPR1 TECR TENM2 TES TET1 TFB2M TFRC TG TGM4 THAP3 THEM6 THEMIS2 THOC3 THTPA TIGAR TIMM17A TIMM17B TIMM21 TIMM23 TIMM29 TIMM44 TIMM50 TIMMDC1 TIPRL TJP2 TKT TLK1 TLK2 TLN2 TLR7 TMCO1 TMED10 TMED3 TMED5 TMEM11 TMEM126A TMEM165 TMEM170B TMEM177 TMEM18 TMEM223 TMEM273 TMEM33 TMEM41A TMEM45A TMEM68 TMEM70 TMEM9 TMLHE TMPO TMPRSS3 TMPRSS4 TMPRSS5 TMT1A TMTC2 TMTC3 TMUB1 TMX3 TNFRSF25 TNIP2 TNK1 TNPO1 TNPO2 TNS2 TOE1 TOGARAM1 TOMM22 TOMM40 TOMM40L TOMM70 TOP3A TOR1AIP2 TP53 TP53BP2 TPP1 TRADD TRAF3 TRAF3IP2 TRAF4 TRAF6 TRAFD1 TRANK1 TRAP1 TRAPPC1 TRAPPC10 TRAPPC11 TRAPPC3 TRAPPC5 TRIM14 TRIM22 TRIM28 TRIM31 TRIM35 TRIM37 TRIM4 TRIM41 TRIM43B TRIM54 TRIM65 TRIM72 TRIP13 TRMT10C TRMT112 TRMT61B TRNP1 TROAP TRPM3 TRPM5 TRPS1 TRPV3 TRRAP TSC1 TSLIG3B TSLIG3C TSPAN12 TST TTC21A TTC4 TTC7B TTLL5 TTLL6 TTN TUBA1A TUBA1B TUBA1C TUBA4A TUBB TUBB1 TUBB2A TUBB2B TUBB3 TUBB4A TUBB4B TUBB6 TUBB8 TUBG1 TUFM TWF2 TWIST2 TXLNB TXN TXNDC9 TXNL1 TYMS U2SURP UACA UBA1 UBA7 UBE2M UBE2R2 UBE2S UBE3C UBL5 UBR2 UBR4 UBR7 UBTF UBXN1 UBXN7 UCK2 UCMA UFSP2 UGDH UGGT1 UGT2B17 ULBP2 ULK4 UMPS UNC45A UNC5CL UPF1 UPRT UQCC2 UQCRC2 UQCRFS1 UQCRQ URB1 UROC1 USF1 USH2A USP15 USP25 USP34 USP43 USP48 USP6 USP7 USP9X USP9Y VAC14 VANGL2 VAPB VAT1 VCL VDAC1 VDAC2 VDAC3 VEGFC VIM VMP1 VN1R5 VPS13A VPS26A VPS29 VPS35 VPS4A VPS4B VPS52 VWA8 VWC2 VWF WARS1 WBP11 WDFY3 WDR11 WDR35 WDR4 WDR44 WDR45 WDR54 WDR72 WDR77 WDR90 WDTC1 WFDC11 WNK2 WRNIP1 WWP2 XDH XPO1 XPOT XRCC3 XRN2 XYLT1 YAF2 YARS1 YARS2 YBEY YBX1 YIF1A YIPF5 YIPF6 YME1L1 YTHDF2 YWHAB YWHAE YWHAG YWHAH YWHAQ YWHAZ ZAN ZBED1 ZBTB12 ZBTB34 ZBTB8A ZC3HAV1 ZC3HAV1L ZC3HC1 ZCCHC10 ZDHHC17 ZDHHC3 ZEB2 ZFAND1 ZFP64 ZFX ZFYVE16 ZFYVE26 ZFYVE9 ZGLP1 ZMYM4 ZNF212 ZNF227 ZNF236 ZNF276 ZNF281 ZNF436 ZNF438 ZNF44 ZNF490 ZNF512B ZNF573 ZNF592 ZNF628 ZNF672 ZNF689 ZNF704 ZNF717 ZNF750 ZNF782 ZNF827 ZNF831 ZNF837 ZNF844 ZNF875 ZNF883 ZNFX1 ZNG1F ZRANB3 ZSCAN4 ZSCAN9
Column: NIHMS1517596-supplement-5.xlsx-PCNA_Cytosolic-GENE
Caption: (HCIPs) was generated as described previously (Chen et al., 2016; Li et al., 2017) (**Table S4**)

Genes (1046): AAGAB AARS2 AASDHPPT ABCA10 ABCA12 ABCA5 ABCA6 ABCB10 ABCF2 ACAA1 ACACA ACADM ACADSB ACAT1 ACOT7 ACOT8 ACOT9 ACP1 ACTB ACTBL2 ACTC1 ACTG1 ADAR ADSL AFG3L2 AGK AGPS AHDC1 AHSA1 AIFM1 AK6 ALDH18A1 ALDH1B1 ALDH2 ALDH3A2 ALDH6A1 ALDH7A1 ALPI ALYREF AMIGO2 ANKRD13A ANKRD13B ANTXRL ANXA1 ANXA7 APEX2 APOD APRT ARCN1 ARF3 ARF4 ARF5 ARG1 ARHGEF40 ARL3 ARL8A ARL8B ARPC3 ASF1B ASNS ATAD2B ATAD3A ATF7IP ATG3 ATP1A1 ATP23 ATP2A2 ATP2B1 ATP5F1A ATP5F1B ATP5F1C ATP5MF ATP5MK ATP5PO ATP8B4 ATXN10 AURKB AZGP1 BABAM2 BANF1 BCLAF1 BLMH BLOC1S2 BLTP2 BLVRA BOLA2 BPNT1 BRIX1 BSG BYSL C2 CACNA1D CACYBP CAD CALML5 CAMK2A CAND1 CAPN1 CAPZA1 CAPZA2 CAPZB CASP14 CAT CBX3 CBX5 CCDC141 CCDC169 CCDC18 CCDC181 CCDC47 CCNA2 CCNB1 CCNE1 CCNE2 CCPG1 CCT2 CCT3 CCT4 CCT5 CCT6A CCT7 CCT8 CD93 CDC20 CDC27 CDC37 CDC42EP1 CDC45 CDC7 CDK1 CDK2 CDK4 CDK5 CDKN1A CDSN CENPV CEP112 CEPT1 CFL1 CHAF1A CHAF1B CHMP4B CHMP4C CHORDC1 CHST13 CHTF18 CHTOP CKAP2 CKAP5 CKB CLIC1 CLPP CLPX CLTC CMAS CNP COASY COG2 COL19A1 COL4A2 COMMD2 COPG1 COPS2 COPS5 COPZ1 COXFA4 CPLANE1 CPNE1 CPNE3 CPNE9 CPS1 CPSF3 CPT1A CREB1 CRNKL1 CSE1L CSK CSMD3 CSNK1A1L CSTA CTBP1 CTBP2 CTNNA1 CTNND1 CTPS1 CTSD CUX2 CYRIB DARS1 DBF4B DCBLD2 DCD DCP1B DDB1 DDIAS DDO DDOST DDX17 DDX19A DDX21 DDX39A DDX3X DDX3Y DDX47 DDX5 DDX50 DDX6 DEK DHRS4 DHRS7B DHX15 DHX38 DHX9 DIRAS2 DIS3 DKC1 DLAT DLD DLK1 DLST DMAP1 DMD DNAH12 DNAH7 DNAH9 DNAJA1 DNAJA2 DNAJB6 DNAJC7 DNMT1 DOCK8 DPM1 DPYSL2 DPYSL5 DRG1 DSC1 DSC3 DSCC1 DSG1 DSG3 DSP DSTN DTL DYNLRB2 EARS2 ECHDC1 ECI2 EEF1A1 EEF1B2 EEF1D EEF1G EEF2 EFCAB5 EFTUD2 EHD4 EIF2S1 EIF2S3 EIF3F EIF4A1 EIF4A3 EIF4E EIF5A2 EIF5B EIF6 ELAVL1 EMD EMG1 ENO1 ERGIC3 ERH ERLIN2 ERP44 ESYT2 ETF1 ETFA ETFB EWSR1 FAAP20 FABP5 FABP6 FAF2 FAHD1 FAM194C FAM209A FARSA FARSB FAS FASN FASTKD4 FAU FBL FBLN7 FBXO30 FDPS FDXR FEN1 FKBP15 FKBP5 FKBP8 FLNA FMN1 FN3KRP FNDC3B FUS FXR1 G3BP1 G6PD GABPB2 GALK1 GANAB GAPDH GAR1 GARNL3 GART GAS2 GCAT GET3 GFM1 GINS1 GINS3 GINS4 GLA GLB1 GLO1 GMDS GMPPA GMPPB GMPS GNAI1 GNAI2 GNAI3 GNAS GNB2 GNB3 GNE GPC1 GPR152 GPS1 GPX8 GRHPR GRK3 GRK4 GSDMA GSPT1 GSTK1 GSTP1 GTF2IRD1 GTPBP1 GTPBP4 H1-0 H1-2 H1-3 H1-4 H1-5 H2AC12 H2AC6 H2AX H2AZ1 H2BC11 H2BC12 H2BC17 H2BC21 H2BC26 H3-5 H3C1 H4C1 HADHA HADHB HAT1 HBD HDAC1 HDAC2 HDDC2 HDHD5 HIGD1A HIVEP1 HMCES HMGN2 HNRNPA0 HNRNPA1 HNRNPA2B1 HNRNPA3 HNRNPAB HNRNPC HNRNPCL2 HNRNPD HNRNPF HNRNPH1 HNRNPH3 HNRNPK HNRNPL HNRNPM HNRNPR HNRNPU HNRNPUL2 HOXD13 HP1BP3 HSD17B10 HSD17B11 HSD17B12 HSD17B4 HSDL2 HSP90AA1 HSP90AB1 HSP90B1 HSPA1A HSPA5 HSPA8 HSPA9 HSPB1 HSPD1 HSPH1 IDH2 IDH3B IGF2BP1 IGF2BP2 IGF2BP3 IGLL5 IL25 IL2RB ILF2 ILF3 ILK ILKAP IMMT IMP3 IMPA1 IMPDH2 INCENP IPO4 IPO5 IRS4 ITPA IZUMO1 JAKMIP2 JUP KAT5 KAT7 KCNK16 KHDRBS1 KHDRBS2 KHSRP KIF18A KIF5B KIFAP3 KMT2A KMT2D KMT5A KPLCE KPNA2 KPNA4 KPNB1 KPRP KRTAP1-1 KRTAP9-3 KTN1 LAGE3 LANCL1 LAP3 LAYN LBR LCA5L LCN1 LDHA LDHB LDLR LGALS7 LGI2 LIAS LIG1 LMNA LMNB1 LMNB2 LONP1 LPCAT1 LRP1B LRP2BP LRPPRC LRRC40 LRRC47 LRRC57 LRRC58 LRRC59 LRRD1 LSM12 LTBP3 LY6G5C LYZ MACROH2A1 MAP1B MAP2K2 MAPK1 MAPK15 MAPK3 MAPK7 MAST1 MAT2A MATR3 MBD3L4 MCM2 MCM3 MCM4 MCM5 MCM6 MCM7 MDC1 MDH2 MDM4 MEAK7 MEPE MESP1 MLKL MMP25 MORC2 MPDU1 MRGBP MRPL39 MSH2 MSH3 MSH6 MSTO1 MT-CO2 MT4 MTCH2 MTHFD1 MTHFD1L MTHFD2 MTHFR MTHFS MYCN MYH10 MYH9 MYL12A MYL6 MYO10 MYO1C MYO1H MYO6 NAA10 NAA38 NAA40 NAMPT NAP1L1 NAV3 NCLN NDUFA10 NDUFA11 NDUFA5 NDUFS3 NDUFS8 NETO1 NFS1 NID2 NIPSNAP1 NIPSNAP2 NKIRAS1 NKIRAS2 NLRP4 NLRP8 NME1 NOLC1 NOM1 NONO NOP2 NOP56 NOP58 NOX1 NPEPPS NPHS1 NPM1 NPM3 NR2F2 NSDHL NSF NTMT1 NTPCR NUCLEOLIN NUMA1 NUP210 NUP214 NUP93 NVL NXPH2 OAT ODF2 OGT OLA1 OR5AC2 OR5K1 OSBPL7 OXSR1 PAAF1 PABPC1 PABPC3 PAFAH1B3 PAICS PANK4 PAPPA2 PARG PARP1 PAXX PBDC1 PBX1 PC PCBP1 PCBP2 PCCA PCCB PCLAF PCM1 PCMT1 PCNA PDCD2L PDE3B PDHA1 PDHB PDIA5 PDIA6 PDK1 PDK3 PELO PES1 PGAM5 PGM3 PGP PGRMC1 PHB1 PHB2 PHGDH PIGG PIP PJA1 PKM PKP1 PLAUR PLCG1 PLCXD2 PLD2 PLEC PLOD1 PLOD2 PLPPR4 PLS3 POF1B POLD1 POLD2 POLD3 POLDIP2 POLE POLE2 POLR2D POLR3D PON2 POTEE POU6F2 PPA1 PPAN PPARD PPM1F PPP1CA PPP1R13L PPP1R14A PPP1R21 PPP2CB PPP2R1A PPP4C PRDX1 PRDX2 PRDX6 PREPL PRIM1 PRIM2 PRKACG PRKDC PRPF4 PRPF6 PRPS1 PRPS1L1 PRPS2 PRPSAP1 PRPSAP2 PRSS3 PSIP1 PSMA4 PSMA5 PSMC1 PSMC2 PSMC3 PSMC4 PSMC5 PSMC6 PSMD1 PSMD10 PSMD11 PSMD2 PSMD3 PSMD4 PSMG1 PSTPIP1 PTBP1 PUF60 PYCR2 QKI RAB13 RAB14 RAB18 RAB1B RAB21 RAB29 RAB31 RAB5A RAB5B RAB5C RAB9A RAC3 RACK1 RAD51C RAET1E RALYL RAN RANBP1 RANBP2 RANGAP1 RAPGEFL1 RBBP4 RBBP7 RBM25 RBM28 RBM39 RBMX RBMXL1 RC3H1 REV1 RFC1 RFC2 RFC3 RFC4 RFC5 RIMS1 RNASEH2A RNASEH2B RNASEH2C RNF123 RNH1 RPA1 RPA2 RPA3 RPGRIP1 RPL10A RPL11 RPL12 RPL13 RPL18 RPL22 RPL23 RPL23A RPL26 RPL27 RPL27A RPL31 RPL35 RPL38 RPL7 RPL7A RPLP0 RPLP1 RPN1 RPS10 RPS11 RPS12 RPS13 RPS14 RPS15A RPS16 RPS17 RPS18 RPS19 RPS2 RPS20 RPS23 RPS25 RPS27 RPS28 RPS29 RPS3 RPS3A RPS4X RPS5 RPS7 RPS8 RPS9 RPSA RRBP1 RRS1 RSBN1 RSL1D1 RTCA RTCB RUVBL1 RUVBL2 S100A7 S100A8 S100B SACS SAE1 SAFB SAMHD1 SAP18 SARS2 SBSN SCAMP3 SCN1A SCO1 SDHA SDHB SELE SEMG1 SEPHS1 SEPTIN7 SERBP1 SERPINB12 SERPINB3 SERPINB6 SERPINH1 SF3A1 SF3A3 SF3B2 SF3B3 SFPQ SFXN1 SFXN4 SH2D3A SHCBP1 SHMT1 SHMT2 SHROOM1 SIRT1 SIVA1 SKIC3 SKOR1 SKP1 SLC15A4 SLC16A1 SLC1A5 SLC25A1 SLC25A10 SLC25A11 SLC25A12 SLC25A13 SLC25A18 SLC25A19 SLC25A3 SLC25A4 SLC25A5 SLC25A6 SLC2A1 SLC30A1 SLC3A2 SLC51A SLC6A1 SLU7 SMAD3 SMARCA5 SMARCE1 SMC1A SMYD3 SNRPB SNRPB2 SNRPD3 SNRPE SNU13 SNX27 SNX8 SPAG9 SPAM1 SPINT1 SPTLC1 SRBD1 SRM SRP9 SRPRB SRSF1 SRSF10 SRSF3 SRSF5 SRSF7 SRSF9 SSR1 SSR4 STAB2 STAT1 STOML2 STRAP STUB1 SUCLA2 SULF1 SUN1 SUPT16H SYNCRIP SYNE1 SYT6 SYTL3 TAF15 TAFA4 TARDBP TARS2 TBC1D10C TBC1D15 TBC1D23 TBCB TBCD TBP TCOF1 TCP1 TDRD12 TDRD3 TDRD6 TFAP2D TFB2M TFCP2 TFRC TGM1 TGM3 THBD THOC1 THOC3 THSD7B TIAL1 TIMM23 TIMM50 TLR6 TLR9 TMED1 TMEM33 TMEM97 TMLHE TMPO TMTC3 TNIP2 TOMM22 TOMM40 TOP2A TOP2B TOR1AIP1 TOR3A TPI1 TPP1 TRADD TRAK1 TRANK1 TRAP1 TREX1 TRIM28 TRIM49D1 TRIM50 TRIM69 TRIM72 TRIP11 TRIP13 TRIP6 TRMT112 TRMT1L TRPM3 TRUB1 TST TTC4 TTN TUBA1B TUBA1C TUBB TUBB2A TUBB2B TUBB3 TUBB4A TUBB4B TUBB6 TUBG1 TUFM TVP23A TXN UBA1 UBC UBE2N UBE2S UBE3A UBTF UBXN1 UBXN6 UCHL3 UGDH UGGT2 UGT1A3 ULK3 UMPS UNC45A UQCRC2 USH2A USP14 USP7 UTP18 VAPB VAT1 VAV3 VDAC1 VDAC2 VDAC3 VIM VPS26A VPS35 VPS35L VPS41 VPS4A VTA1 WARS1 WDHD1 WDR36 WDR37 WDR43 WDR75 WNT10A WNT4 XPO1 XRCC5 XRCC6 YARS1 YWHAB YWHAE YWHAH YWHAQ YWHAZ ZAR1 ZBTB18 ZBTB33 ZC3HC1 ZCWPW2 ZFP57 ZNF200 ZNF221 ZNF528 ZNF529 ZNF544 ZNF568 ZNF598 ZNF616 ZNF621 ZNF730
Column: NIHMS1517596-supplement-5.xlsx-PCNA_Nuclear-PREY; NIHMS1517596-supplement-5.xlsx-PCNA_Nuc_analysis-PREY
Caption: (HCIPs) was generated as described previously (Chen et al., 2016; Li et al., 2017) (**Table S4**)

Genes (1045): AAGAB AARS2 AASDHPPT ABCA10 ABCA12 ABCA5 ABCA6 ABCB10 ABCF2 ACAA1 ACACA ACADM ACADSB ACAT1 ACOT7 ACOT8 ACOT9 ACP1 ACTB ACTBL2 ACTC1 ACTG1 ADAR ADSL AFG3L2 AGK AGPS AHDC1 AHSA1 AIFM1 AK6 ALDH18A1 ALDH1B1 ALDH2 ALDH3A2 ALDH6A1 ALDH7A1 ALPI ALYREF AMIGO2 ANKRD13A ANKRD13B ANTXRL ANXA1 ANXA7 APEX2 APOD APRT ARCN1 ARF3 ARF4 ARF5 ARG1 ARHGEF40 ARL3 ARL8A ARL8B ARPC3 ASF1B ASNS ATAD2B ATAD3A ATF7IP ATG3 ATP1A1 ATP23 ATP2A2 ATP2B1 ATP5F1A ATP5F1B ATP5F1C ATP5MF ATP5MK ATP5PO ATP8B4 ATXN10 AURKB AZGP1 BABAM2 BANF1 BCLAF1 BLMH BLOC1S2 BLTP2 BLVRA BOLA2 BPNT1 BRIX1 BSG BYSL C2 CACNA1D CACYBP CAD CALML5 CAMK2A CAND1 CAPN1 CAPZA1 CAPZA2 CAPZB CASP14 CAT CBX3 CBX5 CCDC141 CCDC169 CCDC18 CCDC181 CCDC47 CCNA2 CCNB1 CCNE1 CCNE2 CCPG1 CCT2 CCT3 CCT4 CCT5 CCT6A CCT7 CCT8 CD93 CDC20 CDC27 CDC37 CDC42EP1 CDC45 CDC7 CDK1 CDK2 CDK4 CDK5 CDKN1A CDSN CENPV CEP112 CEPT1 CFL1 CHAF1A CHAF1B CHMP4B CHMP4C CHORDC1 CHST13 CHTF18 CHTOP CKAP2 CKAP5 CKB CLIC1 CLPP CLPX CLTC CMAS CNP COASY COG2 COL19A1 COL4A2 COMMD2 COPG1 COPS2 COPS5 COPZ1 COXFA4 CPLANE1 CPNE1 CPNE3 CPNE9 CPS1 CPSF3 CPT1A CREB1 CRNKL1 CSE1L CSK CSMD3 CSNK1A1L CSTA CTBP1 CTBP2 CTNNA1 CTNND1 CTPS1 CTSD CUX2 CYRIB DARS1 DBF4B DCBLD2 DCD DCP1B DDB1 DDIAS DDO DDOST DDX17 DDX19A DDX21 DDX39A DDX3X DDX3Y DDX47 DDX5 DDX50 DDX6 DEK DHRS4 DHRS7B DHX15 DHX38 DHX9 DIRAS2 DIS3 DKC1 DLAT DLD DLK1 DLST DMAP1 DMD DNAH12 DNAH7 DNAH9 DNAJA1 DNAJA2 DNAJB6 DNAJC7 DNMT1 DOCK8 DPM1 DPYSL2 DPYSL5 DRG1 DSC1 DSC3 DSCC1 DSG1 DSG3 DSP DSTN DTL DYNLRB2 EARS2 ECHDC1 ECI2 EEF1A1 EEF1B2 EEF1D EEF1G EEF2 EFCAB5 EFTUD2 EHD4 EIF2S1 EIF2S3 EIF3F EIF4A1 EIF4A3 EIF4E EIF5A2 EIF5B EIF6 ELAVL1 EMD EMG1 ENO1 ERGIC3 ERH ERLIN2 ERP44 ESYT2 ETF1 ETFA ETFB EWSR1 FAAP20 FABP5 FABP6 FAF2 FAHD1 FAM194C FAM209A FARSA FARSB FAS FASN FASTKD4 FAU FBL FBLN7 FBXO30 FDPS FDXR FEN1 FKBP15 FKBP5 FKBP8 FLNA FMN1 FN3KRP FNDC3B FUS FXR1 G3BP1 G6PD GABPB2 GALK1 GANAB GAPDH GAR1 GARNL3 GART GAS2 GCAT GET3 GFM1 GINS1 GINS3 GINS4 GLA GLB1 GLO1 GMDS GMPPA GMPPB GMPS GNAI1 GNAI2 GNAI3 GNAS GNB2 GNB3 GNE GPC1 GPR152 GPS1 GPX8 GRHPR GRK3 GRK4 GSDMA GSPT1 GSTK1 GSTP1 GTF2IRD1 GTPBP1 GTPBP4 H1-0 H1-2 H1-3 H1-4 H1-5 H2AC12 H2AC6 H2AX H2AZ1 H2BC11 H2BC12 H2BC17 H2BC21 H2BC26 H3-5 H3C1 H4C1 HADHA HADHB HAT1 HBD HDAC1 HDAC2 HDDC2 HDHD5 HIGD1A HIVEP1 HMCES HMGN2 HNRNPA0 HNRNPA1 HNRNPA2B1 HNRNPA3 HNRNPAB HNRNPC HNRNPCL2 HNRNPD HNRNPF HNRNPH1 HNRNPH3 HNRNPK HNRNPL HNRNPM HNRNPR HNRNPU HNRNPUL2 HOXD13 HP1BP3 HSD17B10 HSD17B11 HSD17B12 HSD17B4 HSDL2 HSP90AA1 HSP90AB1 HSP90B1 HSPA1A HSPA5 HSPA8 HSPA9 HSPB1 HSPD1 HSPH1 IDH2 IDH3B IGF2BP1 IGF2BP2 IGF2BP3 IGLL5 IL25 IL2RB ILF2 ILF3 ILK ILKAP IMMT IMP3 IMPA1 IMPDH2 INCENP IPO4 IPO5 IRS4 ITPA IZUMO1 JAKMIP2 JUP KAT5 KAT7 KCNK16 KHDRBS1 KHDRBS2 KHSRP KIF18A KIF5B KIFAP3 KMT2A KMT2D KMT5A KPLCE KPNA2 KPNA4 KPNB1 KPRP KRTAP1-1 KRTAP9-3 KTN1 LAGE3 LANCL1 LAP3 LAYN LBR LCA5L LCN1 LDHA LDHB LDLR LGALS7 LGI2 LIAS LIG1 LMNA LMNB1 LMNB2 LONP1 LPCAT1 LRP1B LRP2BP LRPPRC LRRC40 LRRC47 LRRC57 LRRC58 LRRC59 LRRD1 LSM12 LTBP3 LY6G5C LYZ MACROH2A1 MAP1B MAP2K2 MAPK1 MAPK15 MAPK3 MAPK7 MAST1 MAT2A MATR3 MBD3L4 MCM2 MCM3 MCM4 MCM5 MCM6 MCM7 MDC1 MDH2 MDM4 MEAK7 MEPE MESP1 MLKL MMP25 MORC2 MPDU1 MRGBP MRPL39 MSH2 MSH3 MSH6 MSTO1 MT-CO2 MT4 MTCH2 MTHFD1 MTHFD1L MTHFD2 MTHFR MTHFS MYCN MYH10 MYH9 MYL12A MYL6 MYO10 MYO1C MYO1H MYO6 NAA10 NAA38 NAA40 NAMPT NAP1L1 NAV3 NCLN NDUFA10 NDUFA11 NDUFA5 NDUFS3 NDUFS8 NETO1 NFS1 NID2 NIPSNAP1 NIPSNAP2 NKIRAS1 NKIRAS2 NLRP4 NLRP8 NME1 NOLC1 NOM1 NONO NOP2 NOP56 NOP58 NOX1 NPEPPS NPHS1 NPM1 NPM3 NR2F2 NSDHL NSF NTMT1 NTPCR NUCLEOLIN NUMA1 NUP210 NUP214 NUP93 NVL NXPH2 OAT ODF2 OGT OLA1 OR5AC2 OR5K1 OSBPL7 OXSR1 PAAF1 PABPC1 PABPC3 PAFAH1B3 PAICS PANK4 PAPPA2 PARG PARP1 PAXX PBDC1 PBX1 PC PCBP1 PCBP2 PCCA PCCB PCLAF PCM1 PCMT1 PCNA PDCD2L PDE3B PDHA1 PDHB PDIA5 PDIA6 PDK1 PDK3 PELO PES1 PGAM5 PGM3 PGP PGRMC1 PHB1 PHB2 PHGDH PIGG PIP PJA1 PKM PKP1 PLAUR PLCG1 PLCXD2 PLD2 PLEC PLOD1 PLOD2 PLPPR4 PLS3 POF1B POLD1 POLD2 POLD3 POLDIP2 POLE POLE2 POLR2D POLR3D PON2 POTEE POU6F2 PPA1 PPAN PPARD PPM1F PPP1CA PPP1R13L PPP1R14A PPP1R21 PPP2CB PPP2R1A PPP4C PRDX1 PRDX2 PRDX6 PREPL PRIM1 PRIM2 PRKACG PRKDC PRPF4 PRPF6 PRPS1 PRPS1L1 PRPS2 PRPSAP1 PRPSAP2 PRSS3 PSIP1 PSMA4 PSMA5 PSMC1 PSMC2 PSMC3 PSMC4 PSMC5 PSMC6 PSMD1 PSMD10 PSMD11 PSMD2 PSMD3 PSMD4 PSMG1 PSTPIP1 PTBP1 PUF60 PYCR2 QKI RAB13 RAB14 RAB18 RAB1B RAB21 RAB29 RAB31 RAB5A RAB5B RAB5C RAB9A RAC3 RACK1 RAD51C RAET1E RALYL RAN RANBP1 RANBP2 RANGAP1 RAPGEFL1 RBBP4 RBBP7 RBM25 RBM28 RBM39 RBMX RBMXL1 RC3H1 REV1 RFC1 RFC2 RFC3 RFC4 RFC5 RIMS1 RNASEH2A RNASEH2B RNASEH2C RNF123 RNH1 RPA1 RPA2 RPA3 RPGRIP1 RPL10A RPL11 RPL12 RPL13 RPL18 RPL22 RPL23 RPL23A RPL26 RPL27 RPL27A RPL31 RPL35 RPL38 RPL7 RPL7A RPLP0 RPLP1 RPN1 RPS10 RPS11 RPS12 RPS13 RPS14 RPS15A RPS16 RPS17 RPS18 RPS19 RPS2 RPS20 RPS23 RPS25 RPS27 RPS28 RPS29 RPS3 RPS3A RPS4X RPS5 RPS7 RPS8 RPS9 RPSA RRBP1 RRS1 RSBN1 RSL1D1 RTCA RTCB RUVBL1 RUVBL2 S100A7 S100A8 S100B SACS SAE1 SAFB SAMHD1 SAP18 SARS2 SBSN SCAMP3 SCN1A SCO1 SDHA SDHB SELE SEMG1 SEPHS1 SERBP1 SERPINB12 SERPINB3 SERPINB6 SERPINH1 SF3A1 SF3A3 SF3B2 SF3B3 SFPQ SFXN1 SFXN4 SH2D3A SHCBP1 SHMT1 SHMT2 SHROOM1 SIRT1 SIVA1 SKIC3 SKOR1 SKP1 SLC15A4 SLC16A1 SLC1A5 SLC25A1 SLC25A10 SLC25A11 SLC25A12 SLC25A13 SLC25A18 SLC25A19 SLC25A3 SLC25A4 SLC25A5 SLC25A6 SLC2A1 SLC30A1 SLC3A2 SLC51A SLC6A1 SLU7 SMAD3 SMARCA5 SMARCE1 SMC1A SMYD3 SNRPB SNRPB2 SNRPD3 SNRPE SNU13 SNX27 SNX8 SPAG9 SPAM1 SPINT1 SPTLC1 SRBD1 SRM SRP9 SRPRB SRSF1 SRSF10 SRSF3 SRSF5 SRSF7 SRSF9 SSR1 SSR4 STAB2 STAT1 STOML2 STRAP STUB1 SUCLA2 SULF1 SUN1 SUPT16H SYNCRIP SYNE1 SYT6 SYTL3 TAF15 TAFA4 TARDBP TARS2 TBC1D10C TBC1D15 TBC1D23 TBCB TBCD TBP TCOF1 TCP1 TDRD12 TDRD3 TDRD6 TFAP2D TFB2M TFCP2 TFRC TGM1 TGM3 THBD THOC1 THOC3 THSD7B TIAL1 TIMM23 TIMM50 TLR6 TLR9 TMED1 TMEM33 TMEM97 TMLHE TMPO TMTC3 TNIP2 TOMM22 TOMM40 TOP2A TOP2B TOR1AIP1 TOR3A TPI1 TPP1 TRADD TRAK1 TRANK1 TRAP1 TREX1 TRIM28 TRIM49D1 TRIM50 TRIM69 TRIM72 TRIP11 TRIP13 TRIP6 TRMT112 TRMT1L TRPM3 TRUB1 TST TTC4 TTN TUBA1B TUBA1C TUBB TUBB2A TUBB2B TUBB3 TUBB4A TUBB4B TUBB6 TUBG1 TUFM TVP23A TXN UBA1 UBC UBE2N UBE2S UBE3A UBTF UBXN1 UBXN6 UCHL3 UGDH UGGT2 UGT1A3 ULK3 UMPS UNC45A UQCRC2 USH2A USP14 USP7 UTP18 VAPB VAT1 VAV3 VDAC1 VDAC2 VDAC3 VIM VPS26A VPS35 VPS35L VPS41 VPS4A VTA1 WARS1 WDHD1 WDR36 WDR37 WDR43 WDR75 WNT10A WNT4 XPO1 XRCC5 XRCC6 YARS1 YWHAB YWHAE YWHAH YWHAQ YWHAZ ZAR1 ZBTB18 ZBTB33 ZC3HC1 ZCWPW2 ZFP57 ZNF200 ZNF221 ZNF528 ZNF529 ZNF544 ZNF568 ZNF598 ZNF616 ZNF621 ZNF730
Column: NIHMS1517596-supplement-5.xlsx-PCNA_Nuclear-PREY_1
Caption: (HCIPs) was generated as described previously (Chen et al., 2016; Li et al., 2017) (**Table S4**)

Paper: PMC6364303 (part 5 of 6)
